Paper: PMC10992663
Gene lists read by software from the paper's tables and supplementary files (Rummagene). Names were converted to human gene symbols, whatever the organism studied; row order is not kept.

Column: ns-2346994-497-Supplementary-1.xlsx-up_LFH_vs_LFN-Unnamed_17
Genes (292): SLC9A3, WDR81, RGL4, THUMPD3, BTBD2, SAMD4B, NRF1, CCNK, TMEM161B, GSE1, TRRAP, NUTM2A, TJP1, DYNLL1, GOLGA8N, CHCHD1, IQCC, SYNJ2, RARA, FOXP1, MMP25, DCTN5, HBP1, HLA-F, LHX4, DEMA1, CIBAR1, SLC12A4, NOVA1, BBIP1, ZYX, CCDC92, CCDC180, WWOX, RREB1, VAMP3, ZNF559-ZNF177, USP46, SEMA5A, FBXL20, RAB30, ARL6IP4, MBTD1, USP27X, AGK, FGF14, KIRREL1, ZNF433, ZNF596, RBM4, MAMDC2, BMP8A, FLG, KPNA1, UAP1, HERC4, PGM5, TMEM223, PCBP1, PTPN21, PARD3, CC2D2A, LETM2, ZBED3, POU3F3, ZNF518A, CUX1, ZBTB46, ZNF705A, RUNX1, TRHDE, UPP2, WWTR1, KLC1, RABGEF1, NHS, MIB2, MTRF1L, TRIM52, TTN, ADH6, ZNF778, SOX7, ZNF254, CCNY, BMPR1A, BACC1, ZNF608, SNRPN, CBY1, DEXI, AGBL5, SPNS1, SPIDR, RAD51, YY1, TTC12, PRKRA, GASK1B, PAX8, STX8, CRBN, RAMP2, PRRX1, PDZD2, CHD9, EPN2, SLC25A28, ZNF362, SLC35E2B, ERI3, ALMS1, DLGAP1, GOLPH3, MUC20, NARF, WDR24, USP17L1, TMEM44, INSIG1, TMEM11, CELF6, ATP6V0A1, KANSL1L, DEAF1, PPP3R1, NAV2, RNPS1, ARMCX5, DHRS4, HOXC6, CDK13, PHLDB1, TLK2, RNF144A, ENG, DNAJC4, BCAR3, PCGF3, ZNF420, EDIL3, ZSCAN5A, RSBN1L, EDEM2, PPP1R3F, ZNF506, TVP23C, MKLN1, FAM174B, HIPK1, PDXDC1, SLC16A4, NFATC3, IL6ST, TRNAU1AP, ZC3H12A, UBE2D3, POLR1H, SIX5, TFB1M, ZNF761, FTO, CTNS, SEPTIN4, AOPEP, RHOF, CRLF3, FAM86B1, DISC1, CCDC127, ANKRD10, ANKRD42, TRPV1, APC2, COX10, REV3L, ERICH2, PTOV1, CCNC, TRIM39, CARD14, NAPA, FAM13A, XKR6, CHD2, RC3H1, TOLLIP, TBCD, NOL10, INTS6, MASP2, KLC2, SRGAP1, SVIP, DR1, PILRB, THRB, PURB, OXNAD1, DICER1, NOP14, PXN, ZHX2, ARID1B, MYO1D, GNG7, KIAA1614, CCNYL1, EMP2, CRELD1, AKT3, IDS, WAC, MAPK10, TSPAN3, TSHZ2, SVIL, ZNF410, BAIAP2L1, KAT8, POLD3, HOXB3, NFIA, PSMD7, HSD17B1, LDLRAD4, WARS2, SGO1, OAZ2, CASP8AP2, MYLK3, ZNF213, MAGI2, PEX1, GAPDHS, PCDH12, CLN8, STK24, SEC16B, OBSCN, DHX15, PAXIP1, SMN2, PSMG3, PRKAB2, NICN1, UBE3A, CRPPA, MAP2K6, ARPC3, NBPF9, NUF2, DHRS12, CTNNA1, STXBP5, MMRN2, CTBP1, UBAC2, ZNF346, RNF139, NFIB, TNKS2, UBFD1, SOX5, PRRT3, MTHFD1, PATJ, KCNC4, BMPR2, C1RL, SERTAD4, ERCC6L2, LARP6, ZBTB11, FZD6, GGCT, CLASP1, CBFA2T3, WAPL, SSH2, JRK, ZNRF1, ZBTB10, MYOT, ARIH1, FAN1, AHI1, NR2F2, SPDYE1, SEMA3B, MFSD1, DIO3

Column: ns-2346994-497-Supplementary-1.xlsx-dn_LFH_vs_LFN-Unnamed_17
Genes (205): FDPS, MAGI1, EPS15L1, SMARCC1, PRH1, NPIPB3, GATA2, GANC, ALG8, FMO5, SAP30L, STXBP5, SLC2A1, AAK1, TMEM9B, IKZF3, C10orf95, ZNF564, ADH5, GABPB1, TNFAIP3, HEATR5A, RABL6, RAPGEF1, STX5, ESRRB, SLC35G2, CDKL3, MICAL3, EPHX1, ZFPM2, RPL17-C18orf32, TRAF3IP2, PRKRA, STEAP1B, SETBP1, FMNL1, TTC7A, AP3M1, A1BG, ARL17A, RYR2, CCSAP, TCF25, NINJ2, ACYP2, SARS2, PHETA1, SACM1L, UHRF1, NF1, CRYM, TMEM59, MCM3AP, DPH5, ATE1, EIF4A1, MYO7B, TSPAN9, SVIL, SPPL2B, CLK4, CARD14, ZEB2, PHC2, ADAMTS9, PPM1F, RNF138, ACSM6, CD44, PTPRM, ITGA9, XKR6, LSM7, TRABD2B, TFAP2E, MROH5, CNOT2, NPEPL1, WDR81, NDUFV2, C1RL, RAB30, SOD2, UBXN7, PDP2, ERCC6L2, NFE2L3, GLE1, PPP1R16B, PSMG3, TRIM39, DCHS1, UBXN6, DR1, SPINK9, KPNA1, CRISPLD2, UBE2D4, CCDC85A, CCDC146, CACTIN, PAXIP1, KIZ, TTC23L, RASA1, DLGAP1, THRB, GSPT1, TOX, CCDC18, RPS2, S1PR1, DPY19L3, ZFP28, PIGB, BAIAP2, HOXA10, FBXL19, PSMD5, ACOT7, DUOX1, EBF1, RUMY1, INO80D, MAP2K5, ERMARD, TTLL7, CDK2AP1, CD27, DPH1, MCMDC2, RASAL2, LOXL1, INTS11, EDIL3, PAX8, CCDC180, CHD2, CTCF, ADGRL1, ZNF667, CARD8, SDHAF2, SYT7, TAP1, BTNL2, EMX2, EDEM2, SEC14L1, DIPK1B, DIO3, NOP14, BCAS3, FLVCR1, TRNAU1AP, TNRC6C, ZNF710, CASP8AP2, CACNB2, AADACL2, GAPDH, HMCN2, ADRM1, GRM6, CTBP1, E2F3, GGCT, EPN1, FOSL2, RUFY1, HOXB3, EIF3J, KCNJ2, PAN3, ZNF875, RIPK1, PPHLN1, GMDS, SLC25A19, NAA15, TTC23, BTG2, SEMA3B, PLCD4, PPP1R14B, MAP3K14, PPP1R35, DDHD1, ZNF429, INHBA, SIN3A, CYP1B1, SCIMP, RGL4, PDGFA, DOCK1, GAS6, SHANK3, PTOV1, ZNFX1, VWA1, AGAP1, NUDT13, STX18
